Paper: PMC12159008
Gene lists read by software from the paper's tables and supplementary files (Rummagene). Names were converted to human gene symbols, whatever the organism studied; row order is not kept.

Column: DataSheet1.pdf-0-Unnamed_0
Genes (38): BMPR1B, BTBD1, APOLD1, BABAM2, BRCA2, BRCA1, ACACA, ANAPC4, ARID3B, BLNK, ACSL1, APTX, ACSL3, C11orf58, BOD1L1, BCL2, AFF3, BRD3, ANKRD30A, CALCR, FIRRM, BLK, BIRC6, BAG5, ADNP, ATCAY, HAPSTR1, ACSBG1, BRME1, ARHGEF18, CARF, ADSS2, MTNAP1, ARID3A, BMP4, CBFA2T3, BCL2L11, ABHD12

Column: DataSheet1.pdf-0-Unnamed_1
Genes (39): DNAJC11, CHD7, EFHC2, EXO1, DDX5, DNA2, DNAJC7, DMRT1, CIT, DCAF4L1, EIF4EBP1, CHEK2, ESYT2, FAAP24, DIDO1, ETS1, ELAVL2, CDK2AP1, CCT6A, ERLIN1, EAPP, DPPA3, CPNE1, DEPTOR, EBF3, DENND1A, CPEB1, ESRP1, DEFB125, DNER, CCNT2, CHAMP1, ERBB2, EIF4E, DDIT4L, CPEB4, CNNM2, CDIP1, ETAA1

Column: DataSheet1.pdf-0-Unnamed_2
Genes (39): RTEL1, SLC9A8, TMEM169, SRP9, SCAP, SYCP2L, SRPK1, SERAC1, SLCO4A1, TOP3A, SH3PXD2B, TFAP2C, SPRTN, SPRY4, SLMAP, TMEM120B, STON1-GTF2A1L, TLK1, TBC1D1, STAG3, RPA1, TMEM86B, TGFBR2, SCCPDH, SPATA2, SNTA1, SBNO1, SPTSSA, SIRT1, TNRC18, SV2A, RREB1, TNPO3, TIPARP, SOD2, RUNX1, SLC25A12, TDRD3, RPAIN

Column: DataSheet1.pdf-0-Unnamed_3
Genes (38): TRA2A, U2SURP, ZNF728, TRIM33, GET1, TSC22D2, YBX3, YDJC, ZNF518A, ZNF638, USP7, USPL1, ZCCHC2, ZNF208, UIMC1, UQCRC1, UBXN2A, TP53BP1, ZNF704, UBE2L3, UPRT, ZFPM1, ZCCHC8, TP63, ZAR1, ZNF275, YY2, USP3, USP34, WNK1, ZRANB1, ZNF91, WWOX, ZFP42, WT1, UFD1, WDR12, YBX2

Column: DataSheet1.pdf-1-Unnamed_0
Genes (21): ANGPT1, ACVR1B, CCL13, CCL4, AREG, CCL3L1, BMP2, CCL16, C3, ANG, CCL26, BMP6, BEX3, CCL1, CCL2, CCL5, CCL20, CCL24, CCL3, ANGPTL4, AXL

Column: DataSheet1.pdf-1-Unnamed_1
Genes (21): CXCL16, CXCR2, CST4, CSF1, DKK1, CXCL3, CCL8, CD55, CSF2, CXCL2, CXCL12, CSF2RB, CD9, CTNNB1, EGF, CXCL10, EDN1, CXCL8, CXCL1, CCL7, CTSB

Column: DataSheet1.pdf-1-Unnamed_2
Genes (21): PIGF, PLAUR, PGF, MMP9, PLAT, MMP12, MMP1, RPS6KA5, PTGES, PTBP1, MMP13, PLAU, MMP3, PTGER2, NAP1L4, PAPPA, MMP14, MMP2, PECAM1, MMP10, NRG1

Column: DataSheet1.pdf-1-Unnamed_3
Genes (19): SELPLG, TNF, WNT16, VGF, TNFRSF1B, SPX, SERPINE1, SEMA3F, TNFRSF1A, TNFRSF10C, TNFRSF11B, TIMP2, VEGFA, TUBGCP2, SCAMP4, SERPINE2, SPP1, SERPINB4, VEGFC
